Paper: PMC12738293
Source: Rummagene, which extracts columns of genes from supplementary tables. Genes are given as human symbols even where the study used another organism, and not in the table's order.

Column: 41388_2025_3621_MOESM2_ESM.docx-1-Name
Genes (21): HCLS1 GAS6 GAPDH PRSS3 IFIT3 S100A4 MAGEB2 CST1 PODXL2 L1CAM TIMP3 PSCA AGAP2 S1PR3 FN1 DCAF5 MT1A ICAM1 VEGFA PLCB2 TUBA4A
